Paper: PMC11847914
Source: Rummagene, which extracts columns of genes from supplementary tables. Genes are given as human symbols even where the study used another organism, and not in the table's order.

Column: 41420_2025_2362_MOESM2_ESM.xlsx-S1-Unnamed_1
Genes (1053): A2M, ABCF1, ABCF3, ABHD12, ACADVL, ACAT1, ACIN1, ACOT7, ACP1, ACTA1, ACTB, ACTBL2, ACTN1, ACTN4, ACTR1A, ACTR2, ACTR3, ADAR, ADRM1, AGPS, AHI1, AHSA1, AHSG, AIFM2, AK6, AKAP9, ALB, ALDH18A1, ALDH1A3, ALDH7A1, ALDOA, ANKFY1, ANXA1, ANXA2, AP2A1, AP2B1, AP2M1, AP3D1, APRT, ARCN1, ARF3, ARF4, ARF5, ARF6, ARGLU1, ARHGAP11A, ARHGAP18, ARHGAP5, ARHGEF1, ARHGEF6, ARHGEF7, ARL6IP4, ARMC6, ARPC1B, ARPC2, ARPC3, ARPC4, ARPC5, ASL, ASNS, ATG16L1, ATG5, ATL3, ATP1A1, ATP2A2, ATP5F1A, ATP5F1B, ATP5F1C, ATP5MF, ATP5MG, ATP6V1H, ATRX, AVEN, BAG3, BCAS2, BCCIP, BCLAF1, BDH1, BRD2, BUB3, BUD13, BUD23, BYSL, BZW1, C11orf98, C1QBP, C1orf35, C3, C4A, CACHD1, CACYBP, CALM3, CALR, CALU, CAND1, CANX, CAPZA1, CAPZB, CASP6, CAV1, CAV2, CBLN1, CBR3, CBX5, CCDC124, CCDC175, CCDC30, CCDC47, CCDC86, CCN1, CCN2, CCNK, CCT2, CCT3, CCT4, CCT5, CCT6A, CD2BP2, CD70, CDC20, CDC42, CDC5L, CDK1, CDK11A, CDK12, CDK5, CDS2, CEP250, CFL1, CHAF1B, CHD1, CHD3, CHD4, CIB4, CIRSR, CKAP5, CLCC1, CLEC16A, CLIC1, CLIC4, CLPP, CLPTM1, CLPX, CMPK1, CMTR2, CMYA5, CNBP, CNDP2, CNIH4, CNN2, CNN3, CNP, COLGALT1, COPA, COPB1, COPE, COPG1, COPG2, CORO1C, CPNE2, CPSF6, CPSF7, CRTAP, CRYBG3, CRYZ, CSDE1, CSE1L, CSK, CSNK2A1, CSNK2A2, CSNK2B, CSRP1, CTBP2, CTNNA1, CTNND1, CTPS1, CTSB, CTTN, CUL4B, CWC22, CWC25, CXXC1, CXXC4, CYLD, DARS1, DBN1, DCTD, DCTN1, DCTN2, DDX10, DDX19B, DDX21, DDX39A, DDX39B, DDX3X, DDX41, DDX46, DDX47, DDX5, DDX54, DDX6, DEK, DHCR7, DHRS1, DHRS4, DHX15, DHX36, DHX9, DIS3, DKK1, DLD, DLG5, DNAH8, DNAJA1, DNAJA2, DNAJB11, DNAJC10, DNAJC21, DNAJC7, DNM2, DNMT1, DOCK10, DRG1, DRG2, DROSHA, DSEL, DSTN, DTNB, DTX3L, DYNC1H1, DYNC1LI1, DYNC1LI2, DYNLL1, DYNLT1, E2F4, EDC3, EEF1A1, EEF1B2, EEF1D, EEF1G, EEF2, EFHD2, EFTUD2, EGFR, EHD1, EHD4, EIF1AX, EIF2AK2, EIF2B1, EIF2D, EIF2S1, EIF2S2, EIF2S3, EIF3A, EIF3B, EIF3C, EIF3E, EIF3F, EIF3G, EIF3I, EIF3L, EIF4A1, EIF4A3, EIF4E, EIF4G1, EIF5A, EIF5B, ELOA, ELOF1, ELOVL5, EMC1, ENO1, EPHA2, EPPK1, EPRS1, ERBIN, ERCC2, ERGIC1, ERH, ERLIN1, ERLIN2, ESR1, ESYT1, ESYT2, EXOC2, EXOC8, EZR, FAF2, FAM120A, FANCD2, FARSA, FASN, FAU, FBXO46, FEN1, FHL1, FHL2, FIP1L1, FLII, FLNA, FLNB, FMR1, FN1, FOCAD, FRG1, FRYL, FXR1, FXR2, G3BP1, G6PD, GAK, GANAB, GAPDH, GARS1, GART, GATAD2A, GATAD2B, GBP2, GCLM, GCN1, GEMIN4, GFPT1, GIT1, GIT2, GLS, GMPS, GNAI2, GNAI3, GNAS, GNE, GRAMD1C, GRWD1, GSK3B, GSN, GSS, GSTK1, GSTO1, H1-3, H1-5, H2AC20, H2BC18, H2BC21, HABP4, HACD3, HADHA, HADHB, HBD, HDAC1, HDAC2, HDIP1, HDLBP, HELZ2, HINT1, HIP1, HK2, HLA-A, HLA-C, HMGA1, HMGA2, HMGB1, HMGB2, HMGN2, HNRNPA0, HNRNPA1, HNRNPA3, HNRNPCL1, HNRNPF, HNRNPH1, HNRNPH3, HNRNPK, HNRNPLL, HNRNPM, HNRNPU, HP, HRNR, HSD17B12, HSP90AA1, HSP90AB1, HSP90B1, HSPA1B, HSPA5, HSPA8, HSPA9, HSPB1, HSPD1, HSPH1, HTATSF1, HYOU1, IDH1, IDH2, IDH3A, IDH3B, IFI16, IFI44, IFI44L, IFIH1, IFIT1, IFIT2, IFIT5, IFRD1, IL21, IL22, IL7, ILK, IMPDH1, IMPDH2, INCENP, IPO5, IPO7, IPO9, IQGAP1, ISG15, ITPR3, JRKL, KANK2, KDELR2, KIF1C, KIF4B, KIF5B, KLHDC4, KMT2A, KNL1, KPNA2, KPNB1, KRAS, KRI1, KRT1, KRT10, KRT14, KRT2, KRT81, KRT9, LAMB3, LAP3, LARS1, LBR, LDHC, LGALS1, LGMN, LIMA1, LIMS1, LIMS4, LLPH, LMNA, LMO7, LONP1, LRGUK, LRPPRC, LRRC47, LRRC59, LRRFIP2, LUC7L2, LUC7L3, LYAR, LYPLA2, MAGED2, MALSU1, MAP2K1, MAP2K2, MAP4K4, MARCKS, MARS1, MATR3, MBD2, MBD3, MBOAT7, MCM3, MCM4, MCM6, MCM7, MDK, MECP2, MED19, MFAP1, MFSD6, MGST1, MICOS13, MIDEAS, MINK1, MKI67, MMS19, MPDU1, MRTO4, MSH2, MSN, MTA1, MTA2, MTDH, MTHFD1, MTHFD1L, MTMR10, MTMR4, MVP, MX1, MX2, MYH10, MYH11, MYL12B, MYL6, MYO15A, MYO1B, MYO1C, MYO5A, MYO6, NAMPT, NCDN, NCEH1, NCLN, NDUFA10, NDUFA13, NDUFA5, NDUFA6, NDUFS1, NDUFS2, NDUFS3, NDUFS6, NEXN, NF1, NFXL1, NIBAN2, NIF3L1, NIFK, NKAPD1, NKTR, NME1, NNMT, NNT, NOC3L, NOD1, NONO, NOP16, NOP56, NOP58, NPEPPS, NPM1, NQO1, NRAS, NRDE2, NSF, NSRP1, NSUN2, NSUN6, NUCKS1, NUCLEOLIN, NUDT21, NUP160, NUP188, NUP205, NUP214, NUP58, NUP62, NUP88, NUP93, NXF1, OAS2, OAS3, OAT, OCIAD2, OGA, OGFR, OPA1, ORC2, ORC4, OSBP, OSBPL3, OTOA, OXSM, OXSR1, P2RX6, P4HB, PABPC4, PAK1IP1, PALS1, PANK4, PARD3, PARP1, PARP12, PARP14, PARP4, PAXBP1, PCBP1, PCBP2, PCMT1, PCNA, PDCD6IP, PDHX, PDIA5, PDLIM5, PDLIM7, PDS5A, PDS5B, PELO, PFKL, PFKP, PFN1, PGAM5, PGM2L1, PHB1, PHB2, PHF3, PHF6, PHGDH, PICALM, PIGK, PKM, PLAA, PLEC, PLG, PLGRKT, PLOD1, PLOD3, PLRG1, PLSCR5, PMS2, POLR1F, POLR2H, POTEF, PPA1, PPIA, PPIB, PPIG, PPIH, PPIL4, PPP1CA, PPP1CB, PPP2CA, PPP2R1A, PPP2R2A, PPP4C, PPP4R4, PPP6C, PRAME, PRDX1, PRDX2, PRDX3, PRDX5, PRDX6, PRKACA, PRKCI, PRKCSH, PRKDC, PRMT1, PRP4K, PRPF19, PRPF3, PRPF38B, PRPF40A, PRPF6, PRPF8, PRPS1, PRXL2C, PSMA1, PSMA2, PSMA3, PSMA4, PSMA5, PSMA6, PSMA7, PSMB1, PSMB10, PSMB2, PSMB3, PSMB4, PSMB5, PSMB6, PSMB7, PSMB8, PSMB9, PSMC1, PSMC2, PSMC3, PSMC4, PSMC5, PSMC6, PSMD1, PSMD11, PSMD12, PSMD13, PSMD14, PSMD2, PSMD3, PSMD4, PSMD6, PSME4, PTN, PTPN1, PTRH2, PUF60, PXN, PYCR2, PYGB, PYGL, RAB10, RAB11A, RAB12, RAB1A, RAB1B, RAB21, RAB2A, RAB32, RAB35, RAB3GAP1, RAB5A, RAB5C, RAB8A, RAB8B, RABL6, RAC2, RACK1, RAE1, RALA, RAN, RANBP2, RAP1A, RAP1B, RAP2B, RAP2C, RAPGEF5, RARS1, RB1, RBBP4, RBBP7, RBM14, RBM15, RBM22, RBM25, RBM39, RBMX, RBMX2, RCC2, RCN1, RCN2, RDX, RELCH, RFC3, RFC4, RHEB, RHOA, RHOB, RHOC, RIGI, RNGTT, RNH1, RP9, RPA1, RPA3, RPL10, RPL11, RPL13, RPL13A, RPL14, RPL15, RPL17, RPL18, RPL18A, RPL19, RPL21, RPL22, RPL23, RPL23A, RPL24, RPL26L1, RPL27, RPL27A, RPL28, RPL29, RPL3, RPL30, RPL31, RPL32, RPL34, RPL35, RPL36, RPL36AL, RPL37A, RPL38, RPL39, RPL4, RPL5, RPL6, RPL7, RPL8, RPLP0, RPLP1, RPLP2, RPN1, RPN2, RPP30, RPS10, RPS11, RPS12, RPS13, RPS14, RPS15, RPS15A, RPS16, RPS17, RPS18, RPS19, RPS2, RPS20, RPS21, RPS23, RPS25, RPS26, RPS27, RPS27A, RPS29, RPS3, RPS3A, RPS4X, RPS5, RPS6, RPS6KA1, RPS7, RPS8, RPS9, RPSA, RRAS2, RRP12, RSAD2, RSRC2, RTCA, RTCB, RTRAF, RUFY1, RUVBL2, S100A10, S100A11, S100A6, S100A9, SAE1, SAMD9, SAMD9L, SAMHD1, SAR1A, SAR1B, SARS2, SART1, SBF1, SCAMP3, SCD5, SCOC, SDAD1, SDCBP, SDF2, SDF4, SDHB, SEC11A, SEC22B, SEC23B, SEC61A1, SERPINE1, SERPINH1, SFXN1, SH2D7, SLC16A1, SLC16A3, SLC1A5, SLC25A1, SLC25A11, SLC25A13, SLC25A24, SLC25A3, SLC25A5, SLC25A6, SLC2A1, SLC30A7, SLC35B2, SLC39A7, SLC7A5, SLFN13, SLIT2, SMARCD3, SMC3, SMC4, SMCHD1, SNAPC1, SNRNP200, SNRNP27, SNRNP40, SNRPB, SNRPD2, SNRPD3, SNRPF, SNRPG, SNTB2, SNX2, SNX27, SOAT1, SORCS2, SOS2, SPC24, SPCS2, SPPL3, SPTAN1, SPTBN1, SQOR, SQSTM1, SREK1, SREK1IP1, SRP14, SRP68, SRP72, SRP9, SRPRA, SRPRB, SRRM1, SRRM2, SRRT, SRSF10, SRSF11, SRSF3, SRSF6, SRSF7, SRSF9, SSBP1, SSR3, SSR4, SSRP1, STAT1, STAT3, STT3A, STT3B, STXBP3, SUB1, SUPT16H, SURF4, SYNJ2, TACC2, TACC3, TAGLN2, TAOK1, TAOK2, TAP1, TAP2, TARDBP, TARS1, TBC1D10B, TBC1D5, TBL2, TCHP, TCOF1, TCP1, TECR, TFRC, THBS1, THOC2, THOC3, THRAP3, TIMM50, TJP1, TJP2, TK1, TKT, TLN1, TM9SF3, TMA16, TMA7, TMED10, TMEM209, TMEM33, TMEM41B, TMEM97, TMOD3, TNPO1, TNPO3, TNS3, TOGARAM2, TOMM22, TOP1, TOP2A, TOR1AIP1, TPM1, TPM3, TPM4, TRAPPC5, TRIM21, TRIM22, TRIM25, TRIM28, TRIP13, TRIP6, TRPM7, TSSC4, TTF2, TUBA1B, TUBA1C, TUBA8, TUBB, TUBB2B, TUBB3, TUBB4B, TUBB6, TUBGCP2, TUFM, TWF1, TWF2, TXNRD1, U2AF1, U2AF2, U2SURP, UBA2, UBE2D3, UBE2L6, UBE2S, UBE3A, UBLCP1, UBTF, UCHL1, UFL1, UGDH, UNC45A, UPF1, UPF3B, UQCRC2, UQCRFS1, USP18, USP32, USP39, USP9X, UTP18, UTP3, VAPA, VARS1, VDAC2, VIM, VMP1, VPS26A, VPS29, VPS35, WARS1, WDR82, WDR83, WTAP, XIAP, XPO1, XRCC5, XRCC6, YARS1, YBX1, YTHDF3, YWHAB, YWHAE, YWHAQ, YWHAZ, ZC3H11B, ZC3H13, ZC3H4, ZC3HAV1, ZCCHC17, ZNF106, ZYX

Column: 41420_2025_2362_MOESM2_ESM.xlsx-S1-Unnamed_3
Genes (977): ABCE1, ABCF1, ABCF3, ACAD8, ACAD9, ACADVL, ACAP1, ACAT1, ACOT7, ACOT9, ACP1, ACTA1, ACTB, ACTBL2, ACTN1, ACTN3, ACTN4, ACTR1A, ACTR2, ACTR3, ADAR, ADGRE5, ADH5, AFAP1, AGO2, AGPAT4, AHNAK, AHSA1, AKAP12, ALDH18A1, ALDH1A3, ALDH7A1, ALPK2, ALYREF, ANXA2, AP2A1, AP2M1, AP3B2, AP3D1, AP3M1, APOB, APOL2, APRT, ARCN1, ARF3, ARF4, ARF5, ARF6, ARGLU1, ARHGAP1, ARHGAP23, ARHGAP39, ARHGAP5, ARHGDIA, ARHGEF1, ARHGEF6, ARHGEF7, ARL1, ARL3, ARL6IP4, ARL6IP5, ARPC1B, ARPC2, ARPC4, ARPC5, ASAP2, ASNS, ATL3, ATOSB, ATP1A1, ATP2A2, ATP2B1, ATP5F1A, ATP5F1B, ATP5F1C, ATP5MF, ATP5MG, ATP6V0A2, ATRX, ATXN2L, AVEN, AZI2, AZIN2, BAG2, BAG3, BCAS1, BCCIP, BCLAF1, BLVRA, BMI1, BTF3, BUB3, BUD31, BYSL, BZW1, C11orf98, C17orf75, C19orf53, C1QA, C1QBP, C1orf35, C2CD3, C3, C4A, CACNA1C, CACYBP, CALM3, CALU, CAND1, CAPZA1, CAPZB, CASTOR1, CAV1, CAV2, CAVIN1, CBX5, CBX7, CCAR1, CCDC124, CCDC137, CCDC175, CCDC66, CCDC78, CCN1, CCN2, CCNT2, CCT2, CCT3, CCT4, CCT5, CCT6A, CCT7, CD2BP2, CDC20, CDC42, CDC5L, CDK1, CDK11A, CDK5, CEBPZ, CFL1, CHD1, CHD3, CHD4, CHERP, CKAP5, CLASP2, CLCC1, CLK3, CLPX, CMPK1, CMYA5, CNBP, CNDP2, CNGA3, CNIH4, CNN2, CNN3, CNP, COPA, COPB1, COPE, COPG1, COPG2, CORO1C, CPNE2, CPSF6, CPT1A, CRTAP, CRYBG3, CSE1L, CSNK2A1, CSNK2A2, CSNK2B, CSRP1, CSRP2, CTBP2, CTNNA1, CTNND1, CTPS1, CTTN, CUL4B, CUX1, CWC22, CWC25, CWF19L2, CYB5R1, DARS1, DBN1, DCTD, DCTN1, DCTN2, DDX19B, DDX21, DDX39A, DDX39B, DDX3X, DDX41, DDX46, DDX5, DDX6, DEK, DHCR7, DHRS2, DHRS4, DHX15, DHX9, DIS3, DKK1, DLD, DLG5, DNAJA1, DNAJA2, DNAJB11, DNAJC10, DNAJC13, DNM1L, DNM2, DOCK10, DRG1, DSTN, DTD1, DTX3L, DUSP12, DYNC1H1, DYNC1I2, DYNC1LI2, DYNC2H1, DYNLL1, DYNLT1, E2F4, EEF1A1, EEF1B2, EEF1D, EEF1G, EEF2, EFHD2, EFTUD2, EHD1, EHD2, EHD4, EIF1AX, EIF2AK2, EIF2B1, EIF2S1, EIF2S2, EIF2S3, EIF3A, EIF3B, EIF3CL, EIF3D, EIF3E, EIF3F, EIF3G, EIF3H, EIF3I, EIF4A1, EIF4A3, EIF4E, EIF4G1, EIF5B, ELAVL1, ELOA, ELOVL1, ELOVL5, EMC1, ENO1, EPHA2, EPRS1, ERAP1, ERBIN, ERGIC1, ERH, ERLIN1, ERLIN2, ESCO2, ESYT1, ESYT2, ETF1, ETFA, EXOC1, FAF2, FAM120A, FARSA, FARSB, FASN, FAU, FBL, FCRL5, FEN1, FHL1, FHL2, FKBP3, FLII, FLNA, FLNB, FLOT1, FMR1, FOCAD, FRA10AC1, FRG1, FRYL, FSCN1, FUT6, FXR1, G6PD, GANAB, GAPDH, GARS1, GART, GATAD2A, GATAD2B, GBP2, GCLM, GCN1, GFPT1, GIMAP8, GIT1, GIT2, GLS, GMPPA, GMPS, GNAI2, GNAI3, GNAS, GNE, GPRASP3, GRWD1, GSK3B, GSTO1, GTF2E2, H1-3, H1-5, H2AC20, H2AZ2, H2BC18, H2BC21, HABP4, HACD3, HADHB, HBS1L, HDAC1, HDAC2, HDGFL3, HDLBP, HEATR5B, HELZ2, HINT1, HIP1, HLA-A, HLA-C, HM13, HMGA1, HMGA2, HMGB1, HMGB2, HMGN2, HNRNPA0, HNRNPH1, HNRNPH2, HNRNPM, HNRNPU, HPX, HSD17B12, HSP90AA1, HSP90AB1, HSP90B1, HSPA1B, HSPA5, HSPA8, HSPA9, HSPB1, HSPD1, HSPH1, HTATSF1, HYOU1, IARS2, IDH2, IDH3A, IDH3B, IFI16, IFI44, IFI44L, IFIH1, IFIT1, IFIT2, IFIT3, IFIT5, IFRD1, IGFBP7, ILK, IMPDH1, IMPDH2, IPO5, IPO7, IPO9, IQGAP1, IQGAP2, ISG15, KANK2, KANK4, KIF4A, KIF5B, KLC1, KLHDC4, KPNA2, KPNB1, KRT1, KRT10, KRT81, LAMB3, LAP3, LARS1, LBR, LDHA, LDHB, LGALS1, LGALS3BP, LGALS9, LGMN, LIMA1, LIMS1, LIMS4, LLPH, LMNA, LONP1, LOXL2, LPCAT1, LPXN, LRPAP1, LRPPRC, LRRC47, LRRC59, LRRFIP2, LTV1, LUC7L2, LUC7L3, LYAR, LYPLA2, MACF1, MAGED2, MANF, MAP2K1, MARCKS, MARK2, MATR3, MBD3, MBOAT7, MBTPS2, MCM3, MCM4, MCM5, MCM7, MCTS1, MCU, MDK, METAP2, MFAP1, MGST1, MLEC, MMS19, MOV10, MPRIP, MRPL33, MRPS11, MRTO4, MSH2, MSN, MTA1, MTA2, MTDH, MTF2, MTHFD1, MVP, MX1, MX2, MYBBP1A, MYH10, MYH11, MYH14, MYH9, MYL12B, MYL6, MYO1B, MYO1C, MYO1E, MYO6, MYT1L, NACA, NAMPT, NAP1L1, NCAPG, NCAPG2, NCLN, NDUFA10, NDUFA5, NDUFA6, NDUFS3, NDUFV2, NEB, NEXN, NGLY1, NIBAN2, NIF3L1, NIFK, NOLC1, NONO, NOP16, NOP58, NPEPPS, NPM1, NSF, NSRP1, NSUN2, NUCKS1, NUCLEOLIN, NUDT21, NUFIP2, NUP188, NUP205, NUP214, NUP37, NUP62, NUP93, OAS2, OAS3, OAT, OGFR, OPA1, OSBPL8, OSTC, OTUB1, OXSM, OXSR1, PAICS, PAK1IP1, PARD3, PARK7, PARP1, PARP14, PARP4, PAXBP1, PCBP1, PCBP2, PCGF6, PCMT1, PCNA, PDCD6, PDCD6IP, PDHB, PDIA5, PDLIM4, PDLIM7, PDP1, PDS5A, PDS5B, PDXDC1, PEX16, PFKL, PFKP, PFN1, PGAM5, PGM1, PGM3, PHACTR3, PHB1, PHB2, PHC2, PHC3, PHF3, PHF6, PHGDH, PICALM, PKM, PLEC, PLEKHG1, PLG, PLGRKT, PLOD1, PLOD2, PLOD3, PNN, PNPLA6, POGLUT2, POLR1F, POLR2H, POTEE, PPA1, PPIA, PPIB, PPIG, PPIL4, PPM1F, PPME1, PPP1CA, PPP1CB, PPP2CA, PPP2R1A, PPP2R5D, PPP2R5E, PPP4C, PRDX1, PRDX2, PRDX3, PRDX5, PRDX6, PREP, PRKACA, PRKDC, PRKRIP1, PRPF3, PRPF38A, PRPF38B, PRPF40A, PRPF6, PRPF8, PRPS1L1, PRSS1, PSAP, PSIP1, PSMA1, PSMA2, PSMA3, PSMA4, PSMA5, PSMA6, PSMA7, PSMB1, PSMB10, PSMB2, PSMB3, PSMB4, PSMB5, PSMB6, PSMB7, PSMB8, PSMB9, PSMC1, PSMC2, PSMC3, PSMC4, PSMC5, PSMC6, PSMD1, PSMD10, PSMD11, PSMD12, PSMD14, PSMD2, PSMD3, PSMD5, PSMD6, PSME2, PTCH2, PTN, PTPN1, PTPN12, PUF60, PXN, PYCR1, PYGB, RAB10, RAB11A, RAB13, RAB1A, RAB1B, RAB21, RAB32, RAB3GAP2, RAB5A, RAB5C, RAB7A, RAB8A, RABL6, RAC1, RACK1, RAD21, RAN, RAP1B, RAP2B, RAP2C, RARS1, RBBP4, RBBP7, RBM14, RBM17, RBM22, RBM25, RBM39, RBM4B, RBMX2, RCBTB2, RCC2, RCN1, RCN2, RELCH, RFC2, RFC3, RFC4, RFC5, RHBDD3, RHEB, RHOA, RHOB, RHOC, RHOG, RIGI, RING1, RIOK1, RNF2, RNGTT, RPA1, RPL10, RPL11, RPL13, RPL13A, RPL14, RPL15, RPL17, RPL18, RPL18A, RPL19, RPL21, RPL22, RPL22L1, RPL23, RPL23A, RPL24, RPL26, RPL27, RPL27A, RPL29, RPL3, RPL30, RPL31, RPL32, RPL35, RPL36, RPL36A, RPL37A, RPL38, RPL39, RPL4, RPL5, RPL6, RPL7, RPL8, RPLP0, RPLP1, RPLP2, RPN1, RPN2, RPS10, RPS11, RPS12, RPS13, RPS14, RPS15, RPS15A, RPS16, RPS17, RPS18, RPS19, RPS2, RPS20, RPS21, RPS23, RPS24, RPS25, RPS26, RPS27, RPS27A, RPS29, RPS3, RPS3A, RPS4X, RPS5, RPS6, RPS7, RPS8, RPS9, RPSA, RRAGA, RSRC1, RSRC2, RTCA, RTCB, RTN3, RUVBL2, S100A10, S100A6, SAE1, SAMD9, SAMD9L, SAMHD1, SAR1A, SART1, SAT1, SCAMP3, SCFD1, SCOC, SDF2, SDHA, SDHB, SEC11A, SEL1L, SEPTIN7, SEPTIN9, SERPINE1, SERPINH1, SF3B6, SFXN1, SLC16A1, SLC16A3, SLC1A5, SLC25A11, SLC25A13, SLC25A24, SLC25A3, SLC25A5, SLC2A1, SLCO4C1, SMARCA1, SMC4, SMCHD1, SNRNP200, SNRNP27, SNRNP40, SNRPD3, SNRPF, SNX27, SP100, SPCS2, SPCS3, SPOUT1, SPTAN1, SPTBN1, SPTBN2, SQOR, SRBD1, SREK1, SRM, SRP14, SRP68, SRP72, SRP9, SRPRA, SRPRB, SRRM1, SRRM2, SRRT, SRSF1, SRSF10, SRSF11, SRSF2, SRSF3, SRSF6, SRSF7, SSBP1, SSR3, SSR4, SSRP1, STAT1, STAT3, STK25, STOM, STT3A, STT3B, SUB1, SUPT16H, SURF4, SUZ12, SYNJ2, TACC2, TACC3, TAF6L, TAGLN2, TAOK2, TAP1, TAP2, TARDBP, TARS1, TBC1D10B, TCOF1, TCP1, TECR, TFRC, THBS1, THOC2, THOC3, THRAP3, TINF2, TJP1, TK1, TKT, TMA16, TMED10, TMEM33, TMOD3, TMPO, TNPO1, TNPO3, TNS3, TOMM22, TOP1, TOP2A, TPI1, TPM1, TPM3, TPM4, TRA2B, TRAF2, TRIM21, TRIM22, TRIM25, TRIM28, TRIP10, TRIP6, TUBA1A, TUBA1C, TUBA4A, TUBB, TUBB1, TUBB2A, TUBB3, TUBB4B, TUBB6, TUBGCP2, TUFM, TWF2, TXNDC5, TXNRD1, U2AF1, U2AF2, U2SURP, UBA2, UBE2D3, UBE2L6, UBE2S, UBLCP1, UBR4, UBTF, UCHL1, UFL1, UGDH, UNC45A, UPF1, UPF3B, UQCRC1, UQCRC2, USP14, USP9X, VARS1, VDAC2, VDAC3, VIM, VMP1, VPS18, VPS26A, VPS29, VPS35, WAPL, WBP11, XIAP, XPO1, XPO7, XPOT, XRCC5, XRCC6, YARS1, YBX1, YWHAQ, ZC3HAV1, ZCCHC17, ZNF207, ZNF593, ZYX

Column: 41420_2025_2362_MOESM3_ESM.xlsx-Sheet1-Supplementary_Table_2_Primers_for_qPCR
Genes (9): CBX7, CCL19, CCL21, CD14, DNMT1, DNMT3A, DNMT3B, GAPDH, MYH9
